Paper: PMC6094885
Source: Rummagene, which extracts columns of genes from supplementary tables. Genes are given as human symbols even where the study used another organism, and not in the table's order.

Column: 13000_2018_Article_732.nxml--Name_of_antibody
Caption: It was shown that in MA, BRAF was the most frequently mutated gene (2**3**)  Gene altered in MABRAFNF1NOTCH1SPENAKT2APCATRXETV4FANCD2FAT3KDRNOTCH3TET2TSC2ABL1ALOX12BAMER1ARID1AASXL1AURKBAXLBCORL1CCND1CD79ACDH1CDK12DIS3DOT1LEP300EPHA3EPHA5ERBB2ERBB4EZH2FGFR1FGFR4GRIN2AHRASIKBKEIL7RINHBAKAT6AKDM5AKDM6AKMT2DMAP2K1METMTORNCOR1NF2NPM1NSD1NTRK1PAK3PARP2PARP4PAX5PIK3C2GPIK3CGPMS2PRDM1RAD52RETRPTORSMARCA4SOX10TSC1TSHR
Genes (9): AMACR B3GAT1 BCL2 CCND1 CDKN2A KRT7 MAP2K7 TP53 WT1

Column: 13000_2018_Article_732.nxml--Present_study
Genes (15): AKT2 APC ATRX BRAF ETV4 FANCD2 FAT3 KDM6A KDR NF1 NOTCH1 NOTCH3 SPEN TET2 TSC2

Column: 13000_2018_Article_732.nxml--Papillary_Renal_Cell_Carcinoma
Genes (20): AHNAK2 ARID1A ATM BAP1 KDM5C KMT2C KMT2D LRP1B MAGEC1 MTOR MUC2 MUC4 MUC6 PABPC1 PBRM1 PCLO PTEN SETD2 SYNE1 VHL

Column: 13000_2018_Article_732.nxml--Unnamed_7
Genes (17): ACTB ADCK5 AGRN CDK11A CTNNB1 DGCR8 DROSHA HLA-DQB1 HYDIN MADCAM1 MAP3K4 SIX1 TMPRSS13 TP53 WT1 ZNF595 ZNF880

Column: 13000_2018_Article_732.nxml--Unnamed_10
Genes (20): ALMS1 AR BAP1 BLTP1 CUBN CUL3 DNAH8 FAT1 KMT2C KMT2D MET MUC4 NEFH PBRM1 PCF11 PCLO SETD2 SYNE1 WDFY3 ZNF814

Column: 13000_2018_Article_732.nxml--Gene
Genes (68): ABL1 AKT2 ALOX12B AMER1 APC ARID1A ASXL1 ATRX AURKB AXL BCORL1 BRAF CCND1 CD79A CDH1 CDK12 DIS3 DOT1L EP300 EPHA3 EPHA5 ERBB2 ERBB4 ETV4 EZH2 FANCD2 FAT3 FGFR1 FGFR4 GRIN2A HRAS IKBKE IL7R INHBA KAT6A KDM5A KDM6A KDR KMT2D MAP2K1 MET MTOR NCOR1 NF1 NF2 NOTCH1 NOTCH3 NPM1 NSD1 NTRK1 PAK3 PARP2 PARP4 PAX5 PIK3C2G PIK3CG PMS2 PRDM1 RAD52 RET RPTOR SMARCA4 SOX10 SPEN TET2 TSC1 TSC2 TSHR
